Paper: PMC13549683
Source: Rummagene, which extracts columns of genes from supplementary tables. Genes are given as human symbols even where the study used another organism, and not in the table's order.

Column: v1.xml-Table_1-Diagnosis
Genes (6): BCR, FLT3LG, HTT, LYST, TEAD1, WAS
